Paper: PMC9634133
Source: Rummagene, which extracts columns of genes from supplementary tables. Genes are given as human symbols even where the study used another organism, and not in the table's order.

Column: DataSheet_1.docx-0-Genes
Caption: A simplified flow chart summarizing the pipeline is provided in **Supplementary Figure 1**  Click here for additional data file
Genes (19): B4GALT1, AGRN, ABCB6, SAP30, GUSB, STMN1, GNPDA1, CENPA, B3GALT6, TPST1, IDUA, SLC16A3, ALDOA, PYGB, ENO2, GAL3ST1, CTH, GPC1, ANKZF1
